Paper: PMC10866409
Source: Rummagene, which extracts columns of genes from supplementary tables. Genes are given as human symbols even where the study used another organism, and not in the table's order.

Column: aging-16-205445-s002.pdf-0-Unnamed_0
Genes (28): ACAN, ADAM10, ADAM17, ADAM9, ADAMTS10, ADAMTS13, ADAMTS17, ADAMTS18, ADAMTS2, ADAMTS3, AGRN, AMELX, AMTN, ANG, BGN, CD151, CERT1, COL12A1, COL13A1, COL17A1, COL18A1, COL2A1, COL4A1, COL4A2, COL4A3, COL4A4, COL4A5, COL4A6

Column: aging-16-205445-s002.pdf-0-Unnamed_1
Genes (28): COL5A1, COL6A1, COL6A2, COL6A3, COL7A1, COL8A2, COL9A1, COL9A2, COL9A3, COLQ, CST3, CTSA, CTSB, CTSD, DAG1, DCC, DCN, DDR2, ECM1, EFEMP1, EFEMP2, FBLN1, FBLN5, FBN1, FBN2, FGF9, FN1, FRAS1

Column: aging-16-205445-s002.pdf-0-Unnamed_3
Genes (28): LOXL4, LUM, MATN1, MATN2, MATN4, MEGF6, MEGF9, MEP1A, MEP1B, MMP17, MMP26, MMP7, MMRN2, NELL1, NELL2, NID1, NID2, NPNT, NTN4, OGN, OPTC, PAPLN, PHF13, PODN, POSTN, PTN, PXDNL, RECK

Column: aging-16-205445-s002.pdf-0-Unnamed_4
Genes (28): ROBO1, SDC1, SDC4, SEMA3B, SLIT1, SLIT2, SLIT3, SPARCL1, SPOCK1, SPOCK2, SPOCK3, SPON1, SPON2, TENM1, TENM2, THBS1, THBS2, THBS4, TIMP1, TIMP2, TINAG, TINAGL1, UNC5A, UNC5B, UNC5C, UNC5D, VTN, VWA1
